Paper: PMC11199558
Gene lists read by software from the paper's tables and supplementary files (Rummagene). Names were converted to human gene symbols, whatever the organism studied; row order is not kept.

Column: 41467_2024_49489_MOESM1_ESM.pdf-0-Gene_Name
Genes (30): GFPT2, P2RX6, ETNPPL, SUSD6, GPX1, ALS2CL, LYPLA2, RGS4, USP27X, ACTA2, FAM241A, RIMKLA, CDH2, SLC39A12, PRMT3, NT5E, ASNS, MYL6, IL32, JUNB, TRAF1, DYNLL1, AAAS, ANKRD29, RGS16, HMGA1, CHURC1, IL6, MTPN, VDAC3

Column: 41467_2024_49489_MOESM1_ESM.pdf-1-Protein
Genes (7): JUNB, CHURC1, GNPTAB, SMO, MYL6, IST1, MTPN

Column: 41467_2024_49489_MOESM1_ESM.pdf-2-Name
Genes (31): ACTA2, ALS2CL, GFPT2, TRAF1, FAM241A, ANKRD29, IL32, RGS16, NTHL1, ASNS, PRMT3, IL6, GPX1, JUNB, RGS4, NT5E, AAAS, P2RX6, VDAC3, CHURC1, RIMKLA, MYL6, CDH2, SLC39A12, LYPLA2, HMGA1, DYNLL1, USP27X, ETNPPL, MTPN, SUSD6

Column: 41467_2024_49489_MOESM1_ESM.pdf-3-Ac-RGS4; 41467_2024_49489_MOESM4_ESM.xlsx-Supplementary_Table_9-Peptides_synthesised_by_SPPS
Genes (5): CTDSP2, MATN3, FRZB, ASPN, GDF5

Column: 41467_2024_49489_MOESM4_ESM.xlsx-Supplementary_Table_1-Unnamed_3
Genes (353): RASA1, CD48, SUCLA2, SRPX2, JUNB, KIFC3, EXOC7, XYLT2, GOSR2, OR2D3, IRF8, IFFO2, PIK3R4, HTR4, FKBP11, PTTG1IP2, EMX1, ADGRE1, KRTAP9-1, GFPT2, POLR2M, CCDC148, POLI, PGC, ZNF33A, NADSYN1, RSAD2, TEN1, APOA2, MEIS3, ANKRD29, ZNF570, MYT1L, FBLN1, LYPLA2, SLC5A2, CAPN1, DYNLL1, LOC112267897, TM9SF4, OR2T3, OR2T34, FBXO22, CLPB, IFNGR1, B3GALT5, MALT1, ITGB8, PRICKLE3, LRRC70, PNPO, ATXN7L3, GALK2, MYL6, SLC25A38, ELP2, TMEM191C, P2RX6, PROS1, PPP1CB, LOC647264, ZNG1F, SMARCD1, ATXN7L1, ABHD4, CHURC1, MLIP, PRMT3, OLFM1, PABPC1L, TNIP3, MED16, SORL1, SPARC, FLVCR2, PES1, IP6K1, STPG1, BPIFC, LCOR, DGKA, CELA2B, TRIM36, POLE, KRTCAP3, ZNF749, NBL1, CCDC179, TMEM168, DCTN1, U2AF1L4, FAM237B, CIMIP3, ADGRL4, NOD2, FMR1, SLC35B1, RIMKLB, ZNF418, NDUFV1, PHOSPHO1, TM4SF4, GPR132, ORC6, ZNF263, PIGX, PIK3CB, BTBD9, BICRA, PHLDB3, SLC6A1, IL32, NDC80, RUNX1T1, USP32, STARD10, ALS2CL, ASNSD1, ZGRF1, RSBN1L, GID4, HMCES, KRTAP10-12, NELL2, S1PR5, TOM1L1, TMEM191B, SRR, RACGAP1, BLOC1S2, MPV17, TANGO2, CNTRL, IL31RA, ITM2B, EXT2, CATSPERG, GNB5, WNT4, PRKCZ, INTS11, TRIM6-TRIM34, TDRD6, MAGI2, NPRL3, ACYP2, SIRPB2, BTBD18, EHD1, OSBPL1A, NOTCH2, WDR76, PRRC2B, RFX3, TNPO1, IL6, RPS27L, AP1S2, CABP1, ATP9B, BMPER, FABP4, GPR22, DPY19L1, SIRT1, TM4SF5, DHCR24, CES1, PAMR1, PI4KA, TAF3, NUP214, FGFR2, CD81, DISP1, KCNMB3, MOXD1, TNFRSF18, SEC24D, LCAT, PCDH9, ERBB3, TGFBR1, MUC12, USH1C, FBXL19, PTRH1, LIPI, ETNPPL, STAU1, B9D1, EPCIP, SH3TC2, MECOM, LRP12, RNASEH2B, TSHZ1, TNFRSF10A, GPX4, BCL6B, ADCY3, SPIDR, COG8, ARHGAP45, NR2C2, ZFAT, ZNF254, TTLL7, CRISPLD2, DNAJC7, CES2, PRPS2, GPX1, FAAP100, TARDBP, ADAMTS17, HDAC8, ASNS, RGS5, RTKN2, DPP8, ASIC3, GPR108, VDAC3, CEBPZ, SLC3A2, POU5F1, SYNGR3, COL4A1, GRIK2, SLC47A1, PRCD, LYPLA1, CHAF1A, KCTD19, DNMBP, WDR36, CPSF4, SETDB1, DUSP26, FNIP2, ZNF708, CAPN15, FTO, NSD2, BDNF, MTPN, OR11H1, PCSK5, INPP5F, SMYD5, SLC4A5, AK5, ABLIM1, USP28, ACAD10, SNRPG, OR6K3, ALDH1L2, LACTBL1, TEX19, GAS2, ANKRD27, ZNF92, CHURC1-FNTB, FAP, STC2, SULT6B1, RGS4, ST3GAL5, ZEB2, GFPT1, MYO5A, METAP2, DHX30, ARHGAP31, PPIA, CUX2, CUL9, CCL20, ELP5, NAAA, ABI3BP, C22orf39, OR11H12, PPARGC1A, PSMA4, MDM2, OR52I1, TM4SF1, ZNF626, CTBP1, LAMA5, MSR1, OR14A2, BCL2L14, CTU2, UBXN8, CD300E, NOTCH2NLA, RAB37, PSTPIP1, CHRNA10, KIF1A, SLC25A47, TMEM196, ENKD1, ARL16, CLEC2D, STON1-GTF2A1L, SLC35D4, ACTA1, GATM, THUMPD3, RFC2, ANKLE1, ACTG2, PCGF2, TGS1, TMEM179, DUS3L, PPFIA4, RPUSD1, CALM3, TNS3, ZNF257, ENTR1, ACTA2, PLPP5, MEA1, SYNPR, NR2E3, RNF217, HADH, OR52I2, CDH2, XRCC2, EVA1C, TRAFD1, TRIML2, PPP3R1, LITAF, CTRB1, AFG1L, CRIM1, EBF2, SLC35E4, MAPK15, DNAJC13, PRPF40A, LGI3, AQP8, ARHGAP22

Column: 41467_2024_49489_MOESM4_ESM.xlsx-Supplementary_Table_2-Unnamed_1; 41467_2024_49489_MOESM5_ESM.xlsx-Supplementary_Data_2-Unnamed_1
Genes (65): GPX1, NADSYN1, EFCAB6, RPL4, RAB37, SUSD6, FGFR2, IL6, SNRPG, JUNB, SEC24D, ZFAT, RGS16, MYL6, TRAF1, PRMT3, DHX30, PPP3R1, RTP2, ARHGAP45, NBPF14, FAM241A, USP27X, ADAMTS17, P2RX6, ASNS, NAAA, ALS2CL, NOTCH2NLA, TMEM168, DYNLL1, CDX1, CHURC1, LYPLA2, SLC39A12, NTHL1, ETNPPL, CDH2, DMAC2L, AAAS, GFPT2, CIMAP3, RGS4, SRR, RGS5, ANKRD29, TRIM36, ARHGAP22, SIRT1, IL32, DOCK2, DOCK8, NT5E, INPPL1, LIPI, RIMKLA, MTPN, ARL16, ORC6, OR6K3, RASA1, VDAC3, CALHM4, TRIM6-TRIM34, CPSF4

Column: 41467_2024_49489_MOESM4_ESM.xlsx-Supplementary_Table_5-Fold_changes_observed_in_DFOR_assays_in_Figure_4; 41467_2024_49489_MOESM8_ESM.xlsx-Supplementary_Data_5-Fold_changes_observed_in_DFOR_assays_in_Figure_4
Genes (10): SUSD6, AAAS, ANKRD29, JUNB, ASNS, RGS4, MTPN, LYPLA2, GFPT2, GPX1

Column: 41467_2024_49489_MOESM4_ESM.xlsx-Supplementary_Table_6-Unnamed_1
Genes (29): IL32, AAAS, RGS16, NT5E, FAM241A, CHURC1, RGS4, MYL6, SLC39A12, ANKRD29, SUSD6, ASNS, HMGA1, CDH2, JUNB, MTPN, IL6, ACTA2, PRMT3, DYNLL1, LYPLA2, RIMKLA, GPX1, VDAC3, ALS2CL, USP27X, TRAF1, ETNPPL, P2RX6

Column: 41467_2024_49489_MOESM4_ESM.xlsx-Supplementary_Table_8-Combined_in_vitro_data_for_Nt-Cys_sequences
Genes (30): MTPN, SLC39A12, RIMKLA, P2RX6, NT5E, VDAC3, ASNS, IL6, FAM241A, MYL6, HMGA1, USP27X, NTHL1, CHURC1, CDH2, RGS16, ETNPPL, JUNB, IL32, AAAS, ACTA2, RGS4, TRAF1, DYNLL1, GPX1, LYPLA2, PRMT3, ANKRD29, ALS2CL, SUSD6
